Paper: PMC11793774 (part 23 of 25)
Gene lists read by software from the paper's tables and supplementary files (Rummagene). Names were converted to human gene symbols, whatever the organism studied; row order is not kept.

Column: ppat.1012456.s013.xlsx-cDC1-Unnamed_0
Genes (1602): CHCHD2, TOP1MT, BCL2A1, EPAS1, EIF3M, JUNB, TARDBP, RNASE4, MCRIP2, SNX2, PAIP1, DNTTIP1, SYF2, GLTP, GNAI3, INKA1, HIF1A, USO1, MAP2K3, SPRYD3, MRPL57, ZC3H12A, WAS, SLC7A5, ATP6V0E1, MTDH, CALCRL, LYZ, CXCL16, FGR, NOL10, BTLA, RPL7, CTSD, SOCS3, SPG21, ATP1A1, TNFAIP3, NCOA2, HARS1, SPNS1, LACTB, RNF213, PVRIG, CCDC50, UBAC1, TCIRG1, CYSTM1, LYPLA1, MGMT, AUTS2, SERF2, PACS2, PAK3, BCL7C, SNAP23, SLC39A13, ALKBH3, ZNF331, SLC11A2, RAB11FIP1, ALYREF, DNAJC19, SNX5, COPG2, RAB12, SCLT1, MT-CYB, VPS51, PIP4K2A, TMBIM6, ANKRD33B, ISOC1, ECI1, LSR, MICOS13, INPP5F, NAE1, NIPBL, PIN4, MAPK8IP3, CDC14A, H2AC20, ABI2, ISG15, MS4A6A, SERPINA1, ELK4, SOX4, PARP6, PQBP1, YTHDC1, NRROS, UBE2L3, VAT1, SENP7, ATG16L2, PCSK7, PPDPF, DOCK11, SEMA4A, MT-CO1, PYGB, LTBR, EIF2B5, TBC1D4, USP37, OXSR1, PARK7, FDX1, IFI27L2, IQGAP1, GGA2, CSGALNACT2, IDH3G, CRIP1, ABHD12, TIPE2, LYN, MAX, SUMO3, ADD3, NRAS, BCL2L14, CNOT1, RRP1B, CYB561A3, IRF2BP2, ARFGAP3, VDAC3, ZBTB33, CIZ1, RFXANK, NDEL1, TENT5C, TMEM183A, HEXA, ZNF483, DCK, RASA1, AHCTF1, NAGA, KMT5B, PANK2, SIVA1, LYPLA2, COP1, CYC1, TSEN34, GUCA1B, SF3B2, IGFBP7, TMEM242, CD83, NR4A1, ADIRF, SAMD9L, EIF3L, TBC1D24, NUP153, ZDHHC20, UBA5, MAU2, SCN2A, MRPL10, PLIN2, IL18BP, EIF1AD, RNASET2, FZR1, HBEGF, TRIO, AKAP8L, DYNLL2, CD2, ZNF581, UBAP2, MT-ND5, KIAA0930, DBN1, MRPL52, APOBEC3A, SSBP2, STK17A, IFNAR2, ZNF146, RGS2, FGD6, COMMD10, ADCY3, RPSA, GUCY1A1, SRSF4, NDUFB9, PTEN, DLG1, UROD, SEC61B, ERP29, EAPP, SRGN, CDC123, CHD1L, FBXW4, RB1, DCN, TMEM147, PSMC4, KLF4, EIF2S2, EEF2KMT, ZFC3H1, MTRF1L, ATRX, TRAPPC2L, GCSAM, ANP32E, CTSH, EIF2AK4, ETV6, SEPTIN7, RC3H1, MPLKIP, SH3KBP1, RTL8B, SLC15A3, TMEM9B, CAPN1, DUSP22, NAMPT, GLYR1, SSR4, USP48, GLUL, TMPO, HAVCR2, STAT6, COMMD5, FGD2, SMNDC1, TLR4, PCNP, HIGD2A, PLAUR, SMC3, SSBP3, PIK3C3, USP33, FLT3, DNAJC1, SNRPA, NUAK2, POLE3, SNAPC5, CUTA, STX7, FYN, PTPN12, LAMTOR4, PSMD3, PRX, IK, MYL9, OSTC, CUL7, DHX9, PM20D2, AOPEP, CAPN2, PRMT2, APPL1, CCK, RPL37A, TESK1, PPP4R2, HNMT, ODC1, BCKDHB, AGPAT3, IRF2, DDX50, H2AZ2, BCAP31, S100A10, PPM1G, ZFP36L1, GPR183, CNPPD1, CIITA, PTPRCAP, NRDC, FBXO11, SYPL1, ENO1, LIPA, MPC1, SERPINB1, SLC3A2, TPRKB, WHR1, DUSP2, DDX39A, SLC35E1, USP36, DCAF6, EOLA2, TADA3, STX10, CKS2, NAP1L1, LAPTM5, IFI6, HSP90AA1, COX8A, PILRA, APIP, TRMT112, RAMP2, SNAPIN, SATB1, TMEM101, AGER, CHRNE, IREB2, DPH2, LIX1L, MAP1LC3B, DNAJB14, ARHGDIB, NCBP2, NOLC1, NAA20, ARHGAP26, CENPV, ARL8A, ARHGDIA, NEK7, PTTG1IP, PRKCSH, SPATS2L, RUNX3, SEC62, RPS27L, TLE3, AMZ2, MTIF2, PARP1, FKBP2, FAM120AOS, CENPB, RP9, PDCD5, PFN1, MRPS15, ETS2, ITGB7, APH1A, BASP1, GABARAPL1, MT-ND4, OPA1, RNF149, MANBA, SULF2, WDFY4, LNPEP, TBL1XR1, ARL4C, ECPAS, LCP2, CPSF6, ACADVL, PSMB10, NLRP3, NCSTN, NDUFA9, FTSJ3, VIM, MAPKAPK2, RGCC, MRPL50, MID1IP1, LRPPRC, CYTH4, CELF2, IAH1, RPRD2, CNOT7, DARS1, GNL1, FLNA, WDFY1, CSNK1A1, ELMOD3, MRPL14, CAMP, MBD4, TMEM109, RPE, GTF2H5, CLNS1A, ACADM, FAM53B, TM9SF1, UBFD1, CD9, GABRG3, CADM1, CAPG, TMED2, EIF4A2, ZNF250, MAGEH1, ATP2B1, PFKFB3, THRAP3, NXPE3, BHLHE40, BMAL1, NUP62, EIF4A3, PHTF1, RILPL2, SLC11A1, TMEM167B, GLMP, NCALD, RAB30, IPO7, DDA1, CYP27A1, SCCPDH, PIM3, LPGAT1, LGALS3BP, GAB2, NUP54, MRPS34, RAD23B, PCIF1, RCE1, BATF3, TIGAR, HMGN3, RPL23, BAG1, FBXO34, ABCC1, PCMTD1, JUN, GPBP1, CLU, ETV3, LTA4H, HMGB1, COXFA4L3, MAPK7, WBP11, LPXN, MYADM, GTF2E2, MSL3, PSD4, CDC34, ACTG1, DBI, RNASE1, SEC63, KDM3B, CUEDC1, TIMM17B, LGMN, HOPX, HSPA5, H2AC6, ABCA1, VAMP3, RCBTB2, REEP5, EMP3, GUCY1B1, C5AR1, NCF4, RAB1A, PYCR2, CPNE1, SWAP70, MXD4, AKAP13, IFNGR2, NMT1, RAPGEF1, ITM2C, SAMSN1, EIF3E, SSNA1, CAV1, DBNL, MOB4, RPS14, GPR157, BTG2, ADORA2B, MT-ATP8, ARID5B, SCAMP2, PRPF8, MAP3K11, TAF9, DCXR, PSENEN, LMBR1, SYN1, VDAC1, PRICKLE3, UBE2V1, HMG20B, ZC3H7A, LCMT1, GNAL, TREX1, WBP2, ACSL1, RAF1, UFD1, EMC2, NR4A2, ITGAV, TUBB, MAPK1IP1L, KCNIP3, GGA3, CD86, ARID5A, APOL2, PISD, PHLDA1, MYO1F, RBM22, SERPINF1, PSAP, P2RY8, CEP170, COX7B, ANTXR2, ATF4, PTCD3, EIF6, H1-3, DUSP5, SMARCB1, PIK3R5, ABRACL, POLR2G, EPS8, KCMF1, FBXO9, UAP1, FYB1, ERGIC2, CIB1, SNN, RALGAPA1, COPZ1, BAIAP2, FAM204A, ACSS2, TLE2, SPAG9, CPNE5, FNBP1L, ERCC1, NIBAN1, MED4, TMUB2, DLAT, TMX1, HVCN1, ZFR, MTIF3, NCK1, MRPS31, SARAF, CHRAC1, PHF11, AKR1A1, MIEN1, ARHGAP1, ARSA, MS4A1, UNC119, MARCKS, GNA13, CBX1, POLDIP3, FXYD5, BRD2, EPB41L2, THADA, CUL3, PIK3CB, TBC1D22A, MRPL19, NSD3, ASAH1, CCDC90B, ATXN10, NFKBID, REEP3, RHOT1, POLR3K, MBP, ATP6V1B2, CDC42SE1, PTK2, NKIRAS2, CRBN, CLIC5, PDRG1, PPIA, EPS15, UCP2, FLI1, MAP4K4, ARL6IP5, REL, DCUN1D1, HACD2, FGL2, WASHC3, PAPSS1, UBE2L6, HTT, FCMR, PER1, HNRNPM, BRI3, SNX17, SLC29A1, HSH2D, PSMD8, RNF13, RNF5, WFS1, ESYT2, STT3B, COX19, GUK1, MICAL1, IRF8, RPS20, MECP2, TLK2, DST, ANKH, NABP2, SLC2A3, BIRC3, NDUFAB1, DLGAP4, PSMB8, TGFBR2, RPA3, ANKRD9, TTYH2, TMEM14A, RPS4Y1, TNNC1, SNU13, DCAKD, CCL4L1, METTL26, NSL1, CCNH, LRCH3, EGR1, BORCS8, CD46, HSPD1, POC1B, UBE2K, TMEM258, FOXO3, PRRC2C, NIPSNAP3B, S100A6, CNTRL, XAB2, RBM27, B2M, RAPGEF2, ARL14EP, TLNRD1, PRMT9, PLEKHO2, SEC11C, HSPH1, ALOX5AP, UBE2R2, MATR3, DELE1, SDHAF2, MAP2K2, ADD1, OARD1, CCNQ, SCAMP5, APP, LIN7B, MAPRE2, CBX3, TMEM128, DPY30, ARCN1, GSTM4, APOE, TSC22D2, NDFIP1, PSMA6, COMMD8, RPLP2, DDX59, PIP5K1C, PANK3, CRYL1, DAPK1, RNF103, PIK3CG, COQ8A, PPIH, PELI1, SREK1, GPX1, RFTN1, CYLD, TSC22D4, RGS1, SOD2, SF3B4, ELOVL5, CCDC85B, RCSD1, AVEN, TSPYL2, H1-4, ZNF598, SMPD2, NOD1, DDX5, BNIP2, NAA10, CCND3, PPP2R5E, POLR3GL, AIP, CNOT8, ECE1, CSRP1, MRPL35, MPHOSPH8, VPS45, MT-ND2, UFC1, TSC22D3, LTB, TYROBP, PGP, RASSF2, DDX60, SLC17A9, TSPYL1, VMA22, ATP1B1, KRR1, RAB18, RGS18, GLIPR2, RTRAF, HERC2, LHPP, NSUN2, GTF2H1, ZC3HAV1, LDHB, BTBD7, RFC1, ROGDI, DNAJB2, CCNT2, UBE2S, GLRX, RPL26, PPP3CC, ST7, NT5C3A, KIF16B, CSF1R, DMAC1, RRAGC, ATP13A3, CACNB4, CDC42, MT-ND4L, ABCB7, AUP1, TRAFD1, FTL, SELENOI, POLR2E, IFIT1, LAMP1, ARF5, UFM1, CCNL1, SSR3, PTGER2, SPSB3, EIF4B, MBD3, PLD2, SELENOT, ASB2, NFKBIA, DENR, EMD, PTPMT1, ALG5, RBPMS, NDUFAF3, RUVBL2, BLOC1S4, SRP9, RAC2, TRRAP, PPP1R2, IPMK, TSSC4, PTPN9, CMC1, CCT4, COX4I1, LRRC59, CSE1L, ITGB2, LSM8, CDKN1A, CD38, EMC10, ARSB, ARHGAP32, KHDRBS1, MEF2C, HYPK, PYM1, VMO1, MATK, PDAP1, ERH, ZFAND5, SIK3, ADAP1, SNX29, CD37, INTS5, IFI30, KLF3, MORC3, ATP5MC1, SMS, CISD2, TXNL1, DSTN, MBNL1, SP140, CHCHD7, TTC19, RARA, BCL2L11, UBE2I, CD53, TTF1, STYXL1, RHOB, CD8A, GTF2F2, NMRAL1, HNRNPH1, NGRN, KAT8, COA4, NOA1, SRSF6, SNX3, CFLAR, UBE2A, CHKB, CEP43, NANS, PPP1CB, MIS18BP1, CALCOCO2, SH3BP2, SHOC2, DYNLRB1, ATOX1, PRPF31, PLD4, CREM, MICB, FLYWCH2, HHEX, TOMM20, NCF1, RRBP1, PGLS, PNISR, USP4, PRCC, CNOT6L, ERBB3, STK38L, GET4, ENSA, ATF2, CAVIN1, DDRGK1, TRMT1L, RALA, CEACAM5, SLC25A10, PLEK, RPL22L1, CST3, ISCA1, ZNF92, FOSB, CCDC59, KCNMB1, NGFR, SLA, GMPPA, TSPO, GADD45A, AGPAT2, FBXO10, THBD, CD79A, SCIMP, MRPS18A, OST4, JUND, SYK, THYN1, PSMB7, HDLBP, MX1, GPR35, OTULIN, CFDP1, ANXA1, PDE4B, ZDHHC3, PPP6R1, SPTAN1, SMCHD1, ARRB1, PBX2, ILF2, SYN2, METTL9, NOP58, GPR132, MAML3, ZSWIM7, TRIB1, HNRNPDL, HERPUD1, LMNA, ARL6IP6, RUBCNL, TMEM127, MTCH1, VPS13B, SAMTOR, ACAD10, SQSTM1, GTF2B, AMD1, OSBPL8, TNFSF8, OGDH, NET1, FABP5, LARP4, CNN2, CD79B, ARL5B, STAT5A, COX6B1, CDK7, TRAF5, TUBB2B, XRCC5, NUDT2, DUS3L, VTI1B, AHNAK, PLCD1, APOBR, NCOR1, PRPF19, SPTSSA, ATF6, ABHD6, WDR5, COMMD6, SCP2, ATF3, DIAPH1, ATP6V0A1, MT-CO2, ZC3H11A, UBTD1, EIF2S1, LYAR, PKIB, MAP3K8, ANXA2, BOD1L1, SF3A2, HYI, TNF, ASXL2, NOAZFP, CDK2AP1, B3GNT7, TGFBI, ERGIC3, HSD17B4, LRIF1, FBXO7, NUFIP2, HDGF, VPS16, MRPL33, RPL35, MT2A, GNL3, AIG1, PPP1R16B, IMPDH1, RAP2B, OXA1L, RFX5, ADIPOR1, MRPS12, RUNX1, RBM5, ITM2B, VPS13C, GNB1, KDSR, ATP5MJ, POLE4, PRNP, DDX27, SRSF9, TCF20, CHD1, MTHFD1L, ETHE1, CXCR4, ATP5MC3, TANC2, S100A4, MAP3K7, AHCYL1, ATP5F1C, STAT1, ATP13A1, PRDX1, TRAK1, MZT2B, CD63, DDIT4, FNBP1, VSIR, SART1, SELL, TIMP1, LMBR1L, SFTPC, LAMP2, ESYT1, SLC67A1, GPX4, RRP7A, EDEM1, CFD, BORCS7, ZNF22, B4GALT3, MT-ATP6, NOP14, METAP2, CPQ, NCOA7, NDUFS2, SCAF1, SLC25A39, GPATCH2, HSPA8, CTPS1, CCT7, GRK6, IRF1, RASL11A, ZMYM2, SYNCRIP, SMIM19, RPS19BP1, DUSP1, SLTM, CHP1, MRPL45, PDCD2, SGK1, TCEA3, TBC1D8, MYO9B, S100A11, LTV1, MARCKSL1, KGD4, XYLT1, MFSD1, SH3BGRL, LITAF, GADD45B, NFKB1, PGC, THEMIS2, ALCAM, INSIG1, DEGS1, CAMLG, CLEC12A, DENND4A, CARD19, DOCK8, CDKAL1, IQGAP2, NUB1, IER3, JARID2, BUB3, COPB2, UBA1, SLAMF8, PICALM, RAN, STAG2, CKS1B, OLA1, GABARAPL2, FBXW5, PDIA6, BECN1, TAMALIN, SNW1, GOLM2, RNF2, ANKRD13A, NECAP2, ADH5, CMAS, TKT, PPIL1, ARF6, MPZL1, MAN2C1, AMFR, GATM, GLB1, PDLIM7, PITPNA, ERBIN, SDCBP, KCNK6, SNX22, PPP2R1A, XCR1, DNAJA2, GALC, API5, CSF2RB, VPS35, GPBAR1, MAF1, NABP1, CDV3, RBBP4, DENND1B, MGST3, MALSU1, LMO4, NUDT22, SRSF11, ATP5IF1, PLBD1, PNN, NPM3, BTAF1, CDC27, PRDX5, GPAA1, C1QB, PLEKHJ1, ACTB, C1QC, PDCD10, EMILIN2, GTPBP4, VRK3, PSME1, MARCHF6, CITED1, CYRIA, G0S2, ATP5PF, PLP2, SHTN1, MAPRE1, DNAJC25, ARF4, FAM135A, POLR2I, BLTP3B, RPL4, TOMM40, TUBA1C, EED, BBX, NIT2, TGOLN2, ICAM1, CD59, EID1, GTF3C2, CASK, MT-ND3, CEBPB, RPL39, BIRC2, SMU1, P4HB, GMFB, MRPS33, IL1B, CCDC82, HNRNPR, MZT1, ATP1B3, MOSPD2, FOS, BOLA2B, TMED5, CCDC22, BRD4, NME2, ARL6, LAMTOR1, AP1S1, PDCD6IP, PDLIM1, MAP3K5, SPCS2, GNPAT, METRNL, FCER1G, CYBB, EIF5, MEFV, SLC39A1, AHCY, ELL2, PPP1R15A, RAD21, WDR48, CORO1B, TBC1D5, MRPS9, TRA2B, UXT, GRHL1, ACTN4, LFNG, ARHGAP18, UBAP1, ADAR, SLC4A2, ZFAND6, UHMK1, UNC50, EGLN3, H1-10, BAG3, SCARB1, ZRANB2, FAM111A, VAMP5, PSMD6, WDR41, ACOT13, OSM, UPF2, B4GALT1, RPL10A, ITPR2, NCF2, FKBP1A, CLEC1A, ANAPC13, NFIL3, PCNA, APOL6, RBM47, FSCN1, HIC1, ARHGAP24, NIT1, TCEAL8, FMNL1, LGALS3, CXCL8, AAMDC, CASP12, GBP3, MX2, LSM12, CD81, CMTM3, ZEB2, BST2, RABAC1, GAS6, CNOT4, TSLIG3C, SLAMF9, PSMA7, SLC38A5, BCAS3, MAP2K6, SF3B6, CD58, ARL2, TMEM59, TRERF1, MTSS1, TM6SF1, RAB7B, SFTPA1, PPP1R11, TNKS2, ZBED1, KLF6, EIF1AX, LSM7, RSRC1, MGP, GON4L, CARHSP1, SMN1, CIAO2A, LRRK2, IDH1, HEXB, DDX42, TAF7, AFF3, GZF1, ZCCHC7, BRI3BP, FKBP1B, SELENOK, SLC9A9, ENY2, CAB39, LY6D, RPL27A, CDKN1B, PPP2R2D, TPRG1L, PAICS, GPCPD1, TMEM167A, GRSF1, RIC1, IGFBP4, BDP1, SLC39A3, GGNBP2, TRIM5, NUDC, SYTL3, USP10, ZFAND3, PPP3CA, CREG1, MT-ND6, SLC31A2, PWP1, GBE1, IPCEF1, APOD, MCL1, CEBPG, KRAS, ID2, GPR65, MDM2, TBC1D10B, AREG, IFNGR1, NR4A3, FUOM, SNX10, PADI2, KDM6B, NDUFB3, SLC8A1, IMPA2, NRBP1, ADAM8, RAPH1, PPP1R14A, H4C8, MYO1E, LDHA, SH3GLB1, ATG101, PPM1M, MRPL3, TOMM70, GMFG, ZNF148, EIF4G2, SAT1, TUT7, AARS1, ITGAX, FCGR2B, CGGBP1, TRIM8, EML4, VSIG8, FOSL2, ITGA1, AKNA, CCDC25, CD4, RAB11B, COA5, RABGEF1, MAP3K13, FTH1, CORO1A, RNF114, SAFB2, MT-CO3, MRPL54, STMN1, RNF139, NDUFA1, VAPA, PYCARD, TIFAB, ADGRE5, TNFSF10, ACSL3, LRRFIP1, TAX1BP3, SGTA, CTSZ, RPL13A, MAP4, SMARCE1, ETNK1, ECSIT, RETN, KIAA0040, SNRNP40, AKT1, NDUFB10, SLC12A9, ZNF644, SNX9, NFATC1, MLF2, CIAO2B, SLC25A22, APEH, PTPRE, SEM1, CD33, WBP1L, NDUFA10, COPS4, RAB4A, PLEC, UGP2, SRP54, RAB31, AURKAIP1, AZIN1, FES, SCAND1, TECR, TNNI2, CFP, GCC2, GNA15, CARS1, TPD52, WDR59, KMT2C, MRTFA, TRIP11, RRP15, INPP5B, RXRA, DOCK4, RIPK2, NCOR2, YBX3, LMO2, BANK1, PXN, CD72, ZHX2, BLTP2, TBC1D17, SP110, AP1B1, NCAPH, MCPH1, KLF10, TNPO1, GNPNAT1, TIMP3, LIMD2, TRIM52, LIMD1, ST3GAL4, SFTPB, APBB1IP, SURF4, ZFP36, ELOF1, COXFA4, SMG6, ARID4A, FUNDC2, PNPT1, SEPTIN2, COMMD4, RNASEH2B, CLSTN1, CSRNP1, CCNT1, CEP85, DDX23, MYD88, HDDC3, TNFSF12, UPK3A, YWHAE, ARHGEF2, DNAJB1, PZP, TRAPPC5, THOC6, CELF1, PIBF1, TUBB6, ZNF787, RNF144B, EEF1B2, SAP18, COX5A, KIF1B, IDO1, DDB1, HELZ, HDAC1, DNAJB6, NLRC5, FNIP2, HMGB2, FAM89B, ZC3H10, CD44

Column: ppat.1012456.s013.xlsx-cDC2-Unnamed_0
Genes (495): ZNF267, CD9, CCDC6, SLC4A7, NR4A2, STYXL1, BACH1, ERGIC2, ACTR3, CDKN1A, HNRNPA1, KRT10, P4HB, RELT, TFEC, ZNF22, IGFBP7, CALCOCO2, FOSB, STX4, FARP2, PIK3R1, IER5, CASP1, TAF9, ARHGEF2, ACAD10, ZNF644, EIF3H, MZT2B, IL16, BHLHE40, TENT5C, IKZF1, SH2B2, CXCL10, STK17B, ARFGAP3, PSTPIP1, SLAMF9, FKBP1A, RETN, CSRNP1, IDH1, PYCARD, HCLS1, FAM107B, UVRAG, HAVCR2, VMO1, ACTR10, INPP4A, XRN1, HDAC2, RIC1, ANXA1, CEBPZOS, IDH2, PSAP, MT1E, IDH3G, SERPINA1, AREG, PER1, PRMT9, KIFC1, PLAAT4, PRKACB, TESK1, HSPA4, ANXA7, OSTC, DHX29, DEDD2, UBALD2, VCAN, NUFIP1, RASD1, HSPD1, MT-ND5, AOAH, RABGAP1L, CD33, TIPE2, GNA13, ZFP36, HSPA8, FRMD4B, THBD, CHN2, JUN, CLEC4A, GPR137B, PPME1, APPL1, DDIT4, VDAC3, BAG3, PRCP, COP1, TRAPPC2L, NDEL1, UHMK1, HERPUD1, MGLL, GBP7, VPS25, UBB, TIPARP, PPIF, GPBAR1, PRDX1, ATP6V1B2, BAG1, NINJ1, ARL6IP4, GSN, EEF1A1, DDX18, MTSS1, HBEGF, LYZ, TNFAIP2, CD1A, SLC35E1, GAS7, CHORDC1, GNA15, PFKL, MRPS33, NR4A3, EIF5, ISG20, CHCHD10, CD200R1, TACC1, TAOK3, RPL13A, SOX4, DPYD, ARHGAP24, AIRE, MPZL2, EP300, ETS2, FYB1, CBX4, RBPMS, SEPTIN7, PARK7, PFKFB3, PMAIP1, EIF4A3, H1-3, RAPGEF1, IFIT2, ISCA1, TRIM5, RIN2, CSF2RB, PLA2G7, TOB1, THEMIS2, SNX3, RNASEH2B, DENND4A, HIRA, IER5L, SYN1, EIF2AK3, HSP90AA1, JUNB, MARCKSL1, IFNGR2, TCEA3, SQSTM1, PPP1R12A, FABP4, CSRP1, STK17A, AGO2, ZNF331, ZNF268, UBE2S, ACSL4, ANO6, IL1R1, KLF7, MAP3K8, ADAP2, JAK1, CEP85, SMIM14, JAK2, XYLT1, NGFR, SOCS3, CTSA, STAT3, RHOH, PEA15, GRINA, SRSF5, ATP5MJ, TXNIP, SRGN, JUND, APOE, ARHGAP10, CRTC3, TMEM131L, TIGAR, KCNMB1, ARL14EP, LSM7, STX11, IDO1, GSTK1, REEP5, AIM2, SIT1, DBI, ZC3HAV1, CCR2, GIMAP4, SH3BP5, MRPL52, PDE4B, PDE7A, CIB1, SFTPB, RNASE4, AIF1, ADAM19, OSM, LYST, PIM3, SYN2, RILPL2, GZMB, FOS, NFKBIA, GTF2H5, PPWD1, IFI27L2, MLX, CDC16, RHOF, ABCB1, TDG, ZNF703, RNF7, TAMALIN, NEDD4L, CEPT1, GADD45A, CFP, RASSF4, RPS24, HMG20B, CYTH4, C11orf96, SKIC3, SYTL3, ID3, UBE2E2, ATP1B3, TLNRD1, HSD17B11, LILRA2, OTUD1, GABARAPL1, RPL23A, MRPL14, HIPK3, CCNG1, LONRF3, DUSP1, LIMS1, PHKB, DNAJA1, PLEK, HSPA5, SRM, EXT1, ITGAX, ATF4, SHTN1, SAMTOR, TBC1D9, CD52, CREM, GSAP, FOSL2, IFI35, MT1X, CD1C, PLIN2, KLF4, RPSA, HNRNPU, NEDD9, MOB4, HSD17B4, ANTXR2, PTPN2, SLAMF8, PDCD11, CCDC50, EXOC3, RPL37A, REL, USO1, INSIG1, LGALS3, STAT1, AMZ2, CD1E, NRARP, IRF2BP2, ALCAM, FTO, BLNK, MRPS15, UTY, KMT5B, TLR10, PPP1R15A, BCL2L11, SIRAL2, LSM6, PPP1CB, UPK3A, LY6D, DNAJC25, USP36, DDX27, ANKRD9, CCDC69, MICOS13, NAPA, P2RY13, IL13RA1, TUBB2B, TSPYL2, DHRS9, MKNK2, MBD3, MT-ND4L, MT-CO1, ALPK1, SPATS2L, GBP3, HPS3, FBXO7, EXOC5, SOD2, CXCL16, SRSF6, LMNA, KDM6B, ARL5B, F13A1, PTP4A1, DNAJB6, TMEM176B, HDAC9, RGS12, NAV1, SRI, ATF5, RAB7B, PTGER2, TRIM11, MAP3K5, RB1, RIPK2, GPX1, MACF1, GLTP, APOL2, PLEKHO1, HSBP1, ST3GAL1, GPR183, TUBA4A, FABP5, VIRMA, SLC7A7, PLXDC2, MT-CO3, SHOC2, DYNLL1, MBNL1, OLFM1, RNASE1, PLAUR, TAGAP, RUNX2, TGFBR1, RABGEF1, PCM1, ATF7IP, AHNAK, CAPZA2, DDIT3, IRF1, ELL2, LILRA3, PREX1, CASS4, ATG7, SLC29A1, TUBB6, NPC2, HNMT, HSPH1, DNASE1L3, SF3A1, MPHOSPH8, METRNL, EXOC4, RAB31, CD83, TBC1D5, NFKBID, SNX9, CYBB, RPS20, MT-CYB, MYH9, CTR9, LTA4H, GLUL, ID2, CTSH, GADD45B, UGCG, IL1R2, SLC2A3, TXNL4A, TMEM127, MAFF, MAP4K4, ISG15, ITPK1, CKS2, DUSP2, LDHA, ZC3H10, CEACAM4, ARHGAP32, HEATR5B, CCNL1, G0S2, FCER1A, MRPL20, CHD9, FLT3, SCLT1, EAPP, TRIO, SAT1, IFI6, TAX1BP3, CDKN1C, SLC15A3, IRF4, S100A4, PDLIM5, CHST12, RWDD4, BTG2, ADORA2B, PIK3R5, CACNB4, LNPEP, GZF1, CNN2, TRIB1, DSE, MN1, FNBP1L, CD1B, IK, CCL4L1, VIM, RGS2, APOBEC3A, IER3, BCL2A1, CPVL, RGS18, SNRPG, ETV3

Column: ppat.1012456.s013.xlsx-Fibroblast-Unnamed_0
Genes (307): MMP2, MTDH, CCN2, DPT, AMOTL2, APP, FAM111A, ICAM1, COX7C, OGN, FMOD, PTPRG, CLEC3B, ADORA2B, GMFG, VSIR, ZBTB16, SMARCA2, NDUFB3, COX7A1, HSPB1, DCC, RPL28, MT-CO1, MT-ND4L, ID3, HMCN1, SOD3, WNT2, ID2, TSC22D3, PDIA4, MT-CO2, RASL11A, TXNIP, PDK4, ITGA1, APOE, MT1E, SLC3A2, VIM, SPARC, CEBPB, HNRNPA1, TCIM, SEPTIN7, MERTK, COX4I2, PDIA6, THBS2, COL1A1, BAG3, ATP1B1, KAT6B, CYGB, C7, VCAN, CST3, CHRNA7, MT-ND6, GADD45A, CNN2, FTH1, ACSS3, DUSP1, S100A6, ACTN1, MT-CO3, RGCC, BGN, GPX3, TPM2, ENPP2, PAPSS2, BCHE, C1S, NFIC, SULT1C4, SERPINF1, PDGFRA, ANTXR1, PHPT1, JUNB, ARL6IP4, SPRY1, TMEM176B, CDH11, RNASE4, MINDY2, CFAP58, HIPK1, CHPF, SOX4, MGST1, RPN2, COL6A2, GPRC5C, ZC3H10, SRSF7, CERS2, THBD, MT-ATP8, FKBP8, MT1X, SRSF5, ARID5B, FKBP5, CEBPD, NPB, SAMTOR, TFPI, TBX2, GPX1, COL3A1, ADH1B, COLEC12, SOCS3, FBLN1, SNRPG, MYADM, UCHL1, SMARCD2, FIBIN, SELENOM, LIFR, FOS, TGFBR3, IGFBP5, MT-CYB, CCNL1, TCF12, UBB, LUM, ARHGEF26, MAMDC2, MYLK, TIMP3, TRA2B, CITED2, SFTPC, CHL1, GLUL, CHIC2, MAP1B, KLF6, IGFBP7, HSPA8, NR2F2, NDUFB4, STBD1, NR4A2, ADIRF, GSTK1, DNAJB1, RPSA, PID1, CCDC3, RAPGEF5, GUCY1A2, EPB41L2, COL14A1, DUSP26, HRH2, WSB1, CALD1, RASSF2, EPAS1, NFKBIA, ADAMTS1, USE1, CCN1, ATP5F1E, COL4A1, CD36, RAB11B, GCN1, COL6A3, TAF7, F2R, PRELP, TNC, ACTA2, EEF1B2, JUN, COL1A2, TMEM108, SRGAP1, TMOD1, ANOS1, FOSB, LRPAP1, SPON1, AGER, SERPINE1, RAMP3, ZFP36, COL4A2, EGR1, FHL1, RPS24, RPL23A, HPGD, ITM2C, RGS5, PIK3R1, SRM, ELMO1, LSAMP, ERRFI1, CDC42EP2, DCHS2, FBN1, TAGLN, CRISPLD2, SVEP1, PDIA3, ANGPTL4, CA4, MT-ND5, SLIT2, CSRNP1, CACNA1C, STON2, MXRA8, IGSF10, MCL1, OSMR, NEDD9, DDIT3, PRKG1, CHN1, G0S2, SLX1A, DYNC1LI1, MRC2, GSTM4, LOX, BACH1, PPP1R15A, MRPL54, RGS2, PPP1R14A, LAMB1, MT-ND4, RNF130, RBPMS, ATF3, PER2, CLU, GRHPR, JUND, FN1, FILIP1L, RAMP1, SKAP2, RGS3, C1R, TIMP1, CCNG1, ZYX, PLCG2, HSPH1, RPL37A, THBS1, SLC27A6, CAV1, RPL39, MT-ND2, NID1, RPL19, PLPP1, ITGA8, FAH, CSRP1, MDK, IFI6, GLRX, ECHDC3, CFAP299, COXFA4, PXDNL, DUSP6, NRP1, TSPAN7, TSC22D1, ADAMTS12, COX6C, PER1, FOXO3, NUAK1, AHNAK2, SELENBP1, GNG11, LYZ, LBH, CLN6, AOC2, KLF2, IL16, HNRNPH2, MT-ND3, HSP90AA1, RPS20, SPARCL1, FAT3, IFI27, CES1

Column: ppat.1012456.s013.xlsx-Fibromyocyte-Unnamed_0
Genes (673): DUSP11, IFT38, SLC25A39, FGFR1OP2, PRIMA1, JUN, PRPF31, TAGLN, ZCCHC17, LHFPL2, RAD23A, COX7C, TPM2, UQCC2, PPP2CB, LAP3, DERPC, NMRAL1, SAT1, PCID2, HOXB2, SYN1, WDPCP, VPS51, SELENOH, BACH2, SNRPB2, CCT2, CD82, ACSM3, EI24, TPPP3, IGSF8, ATP5MC1, MAPRE1, NOB1, CAMK1D, OTUD1, NOL7, NFKBIA, ANO1, ADGRL2, MBD5, ELAVL1, COL6A2, MRPS18A, MT-CO3, MXRA8, SSR4, GSTT2B, STXBP6, ERH, PBXIP1, SARAF, UPF1, GARNL3, PLCB3, MT-ATP6, MT-CO1, DYNC1I2, MED27, CRIP1, ANKRD12, RAF1, CDK2AP1, EIF1AX, SIGMAR1, PCSK5, BIRC6, BRAF, FASTK, COL1A1, NUP107, NDUFAF2, LOXL1, PDE4D, CEBPB, WDR83OS, DACT1, LSM4, RAMP3, CAP2, CLEC3B, FXYD5, APOL2, CYB5R3, STXBP5, RBMS1, COL4A5, RBPMS, CHRD, HSPB7, THY1, RABGEF1, LTV1, SURF4, TBC1D10A, ETS2, PON2, ZNF704, MRPL35, FBXL5, RPS13, DDX23, MFN1, SFRP1, PPP3CA, GALNT1, LITAF, MX1, PPIA, EPHA3, CIBAR1, DNAJB1, TGFBR2, MRPL41, ADORA2B, OPHN1, HOPX, SLC3A2, MT-ND6, AASDH, FBXW11, ARAP1, STUB1, RAB23, GDF10, BMPR2, CHRDL1, IGHMBP2, SERPINF1, CUTA, FOSB, GNG12, MZT1, LENG1, FGF7, YWHAB, TOPORS, NOVA1, COL3A1, UBAP1, PCGF2, ANP32B, RNF220, SLPI, HEXA, SFRP4, SOD1, COPS4, PAPOLA, FLRT3, CHIC2, PDGFRB, SLC35A1, FBXL4, RCN2, DNAAF5, NVL, NFIB, SNX9, SPHKAP, CH25H, ATP5PB, PPP2R5B, DMAC1, GBP3, TMEM143, CEBPD, LSM5, THSD4, RABGAP1L, PECAM1, PLEC, SLC7A2, HHIP, PSMD2, CSRNP1, SLC25A32, MKRN1, EEFSEC, CREB3L2, GNB5, LAYN, MATN2, MAPRE2, LRRC47, MT-ATP8, COPRS, CREB5, SPRY1, NR4A3, OS9, NET1, FOS, ATP5PO, ELMOD3, ILK, CEP85, UNC5C, RPS4Y2, MT-CYB, AURKAIP1, TMEM100, CISD2, CISH, TMTC2, PLPP1, DISP1, TNC, KDR, DEPTOR, SLK, CKB, RUSC2, MYOM2, SNX3, ADAMTS1, RGS2, SPATS2L, PRDX1, BHLHE40, DENND5A, DDIT4, MT1X, SNX1, NSG1, USE1, RASL11A, WBP4, FCN3, SIL1, SEC61G, TGM2, SH3RF3, ACTN1, LONRF1, SORBS1, TNNC1, MPST, LBR, PI15, CACNA1C, KIF13A, OLA1, NDUFS8, CHAMP1, LIX1L, WDR74, SGMS1, TMEM259, GOLM1, RASA2, CTSB, TIGAR, MYOCD, FHL3, DDOST, KLF12, SLC25A43, COXFA4, COL1A2, CDKL5, RPS2, CCNT1, ADH1B, LRCH3, THBS3, EIF3F, MT-ND4L, SLC38A3, PDE3A, PARD3, DPY30, IFI27, JUND, GUCD1, GMPR, TUBB6, CNN2, FAM13B, RUSC1, NR4A1, ZC3H10, IVNS1ABP, TSEN34, VWA8, ALAS1, EIF1AY, TBL1XR1, MT-ND4, SAT2, CKLF, KDM1A, ATP5F1B, PRKCE, METTL24, EPAS1, ARNT, SYNGR2, SMAD9, CST3, SP110, JMJD6, BCHE, TMEM176B, MIIP, ORMDL1, LAMA4, EPB41L2, PMP22, GRN, RPS20, NDUFA5, GMPR2, CCNL1, TUFM, AEBP2, ATF3, ZC3H13, H4C8, CNTLN, FUCA1, ITGAV, RNASE1, CYC1, CEP112, ASPN, MMUT, TFDP1, PRDX4, DENND2B, SRSF1, ZNF445, DLG2, HAT1, TSPAN12, MAPK8, MT-ND2, SYNJ2BP, LRBA, KPNA1, NPTN, RGS16, TNFRSF12A, IFIT1, FADS3, TAF15, ALDH1A1, FGL2, CLIP3, SOCS3, KDM4C, EIF4G2, CAPRIN1, SOX4, FAM13C, PAM, MT1E, TSC22D3, MGP, LMO4, TSEN54, PPP1R14A, ANXA6, CAT, ELP3, AKT3, HOXB5, ITGA5, MRPL54, UCHL1, RPS4X, TIMM17A, COX7A1, ANAPC10, TAOK3, TBCB, BTG2, GSTO1, CLU, PDE7B, MRPS14, CDC37L1, OGT, HSCB, SART1, YAE1, ELN, ENKD1, HSPB1, FAU, PRDX2, NPHP3, GULP1, OAZ1, PM20D2, OSBPL2, CAMK2G, CSRP1, PARP2, PEX16, USP14, TNRC6B, STAU2, SFTPA1, NARS1, CRY1, DPYD, ALCAM, CDKN1A, PRKAG1, S100A4, ELL2, ABI3BP, ASH2L, ZSWIM6, PPP1R15A, JADE2, SUPT4H1, RCE1, DYNLT1, UGP2, PNKD, VIM, ZBTB16, MCOLN1, CALCRL, ADIPOR1, PTPRM, PARK7, CCNG1, FNDC3B, TRIM72, JUNB, ANGPT4, DIPK2A, CEBPZOS, SMAD3, LUM, FAT3, MGA, RTN3, MYOF, MYCBP2, DMD, TXNIP, MAFF, MRPS18B, PXN, IGF2, RBM6, ADGRG6, DIP2B, ZNF592, FGF18, SRI, ITPRIP, SLC2A3, NUDT4, FOXO1, PDGFA, STARD9, IRS1, NID1, EIF2B3, DHX40, HMCN1, MEIS2, IGFBP5, ITGAE, TRA2B, SNRPG, PTEN, GLIPR2, TRIR, HYCC1, MCL1, ZNF638, CDH13, LAMB1, DNAJB2, VDAC1, EGFL7, CCN2, MOGS, CLIC3, SFTPC, SAFB, OSBPL5, SAMTOR, SAMD4A, PGAM1, MT-CO2, CSNK1A1, FANCM, FKBP5, KLF4, CWF19L2, DDX3X, QKI, MZT2B, CCDC3, EGR1, PIAS1, LNX1, ATP5MG, AK2, ROR1, ABL1, FER, RANBP17, FIS1, ROS1, KTN1, NCOA2, PHF11, EIF4E3, MIS18A, TPGS2, HSD17B4, APOD, PIK3R1, VCP, DRG1, ARIH1, ZFP36, AOX1, ERRFI1, CES1, TUSC3, VGLL4, BST2, MACROD2, GOLIM4, TSR2, RPS4Y1, UFSP2, ZRANB2, AGPAT5, FAM120AOS, GPS2, NUBP2, YBX1, MARCKSL1, USP9Y, PRELP, CRTC3, TMEM47, PPP3CC, H1-4, RETSAT, PACS1, DUSP1, CLDN1, SRP9, VCAN, AAMP, CUL1, MACROD1, GNG11, SREBF2, TSSC4, IGFBP6, OAT, COCH, GOLGA2, KLF6, DNTTIP2, IGFBP4, FAM107B, NR4A2, HEBP1, CHCHD10, MCC, MRPS23, PRCC, CCND1, UBL7, ARHGEF1, ZNF44, YWHAE, ENTPD4, NSA2, UBALD1, CHN2, DYNC2I2, RAB6B, IFNAR1, IFI6, PIK3CA, BLTP3B, CCDC9, NRIP1, SDCCAG8, VRK2, ZFAND5, ATL2, ITM2A, LRRC66, DENND4C, HYI, PSTPIP1, ADAMTS8, LUC7L3, CACNB2, VPS16, TAF7, ATP11C, MIER1, ADIRF, SCARA3, WSB1, UTY, PCDH18, GLUL, AOPEP, ID1, BCL2L1, ECSIT, ZMAT5, EDNRB, PTMS, MMP14, PRRC2B, PFN1, THBD, NAV2, DOCK3, KAT6B, RAMP2, HMGB1, C1QBP, ATP5PD, LMCD1, BORCS6, VPS41, ARFGAP3, AP1G1, TPM1, CCN1, GSTT1, VDAC2, TYW3, SCX, ZNF37A, RPL23A, IMMP2L, SUMO3, ID3, RSPO1, CXCL12, INSR, LPP, ADAM10, ARID1A, TRPC6, IER3, ARID5B, HPGD, TGFBR3, IGFBP2, PAMR1, ACTG2, ZNF451, SGCD, LOX, COG5, KGD4, PER2, LUC7L, MED31, IER5L
